Gene lists read by software from the paper's tables and supplementary files (Rummagene). Names were converted to human gene symbols, whatever the organism studied; row order is not kept.

Genes (99): ABCA1, ABCB1, ABCC1, ADAMTS12, ADARB2, ADGRL2, AKT1, ANGPTL4, BMPER, CA2, CALCR, CASP3, CASP9, CCAR2, CCL2, CCND1, CCT4, CD36, CDCP1, CDH1, CDH2, CDH5, CDKN1A, CDKN1B, CLDN5, COL4A1, COL6A1, CPM, CSF1, CTHRC1, CTNNB1, CXCL5, DRD1, EZH2, FN1, FOXM1, FSD1, FUS, GPC6, GPHA2, HIF1A, HMGB1, HMMR, HNF4G, HOXA1, HOXA4, LATS2, LAYN, LPAR1, LTBP3, LY6K, MAP2K1, MAP2K2, MAPK1, MAPK10, MAPK14, MAPK3, MAPK6, MAPK8, MAPK9, MCAM, MCL1, MIA2, MMP14, MMP2, MMP9, MTOR, MYBL2, MYC, NNMT, NUCLEOLIN, OCLN, PCNA, PIK3CB, PRKCE, PTBP3, PTCH1, PTK2, PXN, RAP1B, RASSF6, ROBO1, SERPINE1, SFRP1, SMAD4, SNAI2, SNCA, SOX4, SP1, STC1, TGFB1, TJP1, TP53, TPTE2, TSHR, WDR5, ZEB1, ZEB2, ZNF174
Column: Table_10.xlsx-Suppl_10S-Unnamed_16
Caption: 8 following lnc RNAs (CASC15, FBXL19-AS1, HOTAIRM1, LINC01410, MALAT1, NEAT1, PVT1, RAD51-AS1) (20) ( **Supplementary Table 10S**)  Click here for additional data file

Genes (221): AAK1, ABCD3, ABL1, ACKR3, ACYP2, AHNAK, AIM2, ANKFY1, ANKRD34B, APOB, AREG, ARID5A, ARMH3, ASPM, ATF7IP2, ATM, ATXN2, AVIL, BCKDHB, BMP8B, BNIPL, C2CD3, C8orf88, CA5B, CARD19, CARD6, CASS4, CBFA2T2, CCDC32, CCND1, CD180, CD44, CD7, CDADC1, CDC42, CENPE, CES3, CFAP45, CHST11, CIRBP, CITED2, CLIC5, CNST, CNTRL, COX11, CPNE5, CTSG, CXCL1, CXCL8, CYTH4, DDIT4, DEFA4, DGKZ, DHRS2, DISC1, DNM1L, DSCC1, DTL, DYNLL2, EDRF1, EPB41, EPM2AIP1, ESCO2, ETFBKMT, EXO1, EXOC3L4, EXOC7, FAM221B, FANCL, FEM1B, FOXO4, FYN, GADD45G, GDAP1, GINS1, GOLPH3L, GPR149, HHIPL1, HMMR, HOXA5, HPD, HUS1B, HYKK, ID2, ID4, IFNAR1, IKZF1, IL6R, INPP5A, ITCH, JDP2, KCNMA1, KDM4C, KHDC4, KIAA0319L, KIF13A, KIF14, KIF1B, KIF23, KIF4A, KIF5A, KLF13, KLF9, KLHL11, KMT2E, KRT2, KRT83, KRT86, LAYN, LDLRAP1, LIPT2, LPCAT2, LRCH1, LRRC4, LTF, MAT1A, MAX, MBP, METTL22, MGAT4A, MIA, MON2, MORN3, MPV17, MPV17L, MRPL19, MS4A4E, MTHFD2L, MTHFR, MTR, MYO15B, NAA35, NAIP, NECTIN4, NEK2, NOTCH2NLR, NPLOC4, NRG2, NRP2, NUP43, OCLN, OMG, OR1J1, PCID2, PDE12, PER1, PHACTR4, PHF14, PIERCE1, PLK1, PLLP, PMP22, POLQ, PPM1K, PRICKLE1, PRKACB, PRKCD, PRSS22, PSTK, PUS10, RABL2B, RAMP1, RAP1GAP2, RECQL5, RELL1, RIGI, RIOK2, RIT1, RNF144B, RNGTT, RPGR, RPL27A, RSKR, RUFY2, SAMD9L, SEMA3G, SH3BP4, SLC25A51, SLC2A7, SLC35G5, SLC5A3, SLC6A12, SLC6A4, SMAD6, SMN1, SNX29, SPATA6, STIM2, STK35, STX19, SYF2, SYNGR1, TARDBP, TAS2R10, TEX38, TLE1, TMEM139, TMEM61, TRNT1, TTC9C, TUBE1, UBE2T, UHRF1, UQCC1, WDR33, WHRN, WNK1, ZBTB20, ZBTB24, ZCCHC7, ZFAND2A, ZMYND8, ZNF233, ZNF234, ZNF547, ZNF646, ZNF66, ZNF684, ZNF780B, ZNF80, ZXDA
Column: Table_3.xlsx-Suppl_3S-Unnamed_1
Caption: the 478 genes, 346 were protein-coding genes recognized by Ingenuity Pathway Analysis (IPA) ( **Supplementary Table 3S**)  Click here for additional data file

Genes (30): CDH1, CDH2, CDKN1A, CTNNB1, CXCL5, ELAVL1, EZH2, GATA3, HIF1A, HK2, LATS1, MDM2, MMP2, MMP9, NFKB1, PIK3R1, PROM1, RET, SIN3A, SMAD2, SMAD3, SMAD4, SNAI2, SOCS1, TGFB1, TJP1, TWIST1, YAP1, ZEB1, ZEB2
Column: Table_9.xlsx-Suppl_9S-Unnamed_2; Table_9.xlsx-Suppl_9S-Unnamed_22
Caption: for the 7 following lnc RNAs (CASC15, FBXL19-AS1, HOTAIRM1, MALAT1, NEAT1,PVT1, RAD51-AS1) (19) ( **Supplementary Table 9S**)  Click here for additional data file

Paper: PMC8764313
